Gene lists read by software from the paper's tables and supplementary files (Rummagene). Names were converted to human gene symbols, whatever the organism studied; row order is not kept.

Genes (38): ATP1A1 ATP8A2 CCNA1 CDK19 CDX2 CSNK1A1L DCLK1 EDNRB FGF9 FLT1 FRY HMGB1 HNRNPA1L2 KATNA1 KL KLHL1 LATS1 LNX2 MAB21L1 MTMR6 NAA16 NBEA PDS5B POU4F1 PSPC1 RASL11A RXFP2 SGCG SLC10A2 SLC25A15 SLC7A1 SMAD1 SPRY2 TBC1D4 UCHL3 USP12 WASF2 ZDHHC20
Column: 13059_2024_3225_MOESM6_ESM.xlsx-Table_paralogs_correlation_13qg-Table_S5_Correlations_between_chr-13q_residing_genes_and_the_essentiality_of_their_paralogs

Genes (38): ATP12A ATP8A1 CCNA2 CDK8 CDX1 CSNK1A1 DCLK2 EDNRA FGF20 FRYL HMGB2 HNRNPA0 KATNAL1 KDR KLB KLHL5 LATS2 LNX1 LRBA MAB21L2 MTMR7 NAA15 PDS5A POU4F2 RASL11B RXFP1 SFPQ SGCZ SLC10A6 SLC25A2 SLC7A2 SMAD9 SPRY1 TBC1D1 UCHL1 USP46 WASF3 ZDHHC2
Column: 13059_2024_3225_MOESM6_ESM.xlsx-Table_paralogs_correlation_13qg-Unnamed_1

Paper: PMC11020441
